Paper: PMC7847625
Gene lists read by software from the paper's tables and supplementary files (Rummagene). Names were converted to human gene symbols, whatever the organism studied; row order is not kept.

Column: ijmsv18p1297.nxml--ceRNAs
Caption: Table **1**  Six prognostic ceRNAs identified from multivariate Cox regression analysisANLNKITPRKAA2NFIAPTX3hsa-miR-148a-3p
Genes (5): PRKAA2, ANLN, NFIA, PTX3, KIT
